Paper: PMC3938559
Gene lists read by software from the paper's tables and supplementary files (Rummagene). Names were converted to human gene symbols, whatever the organism studied; row order is not kept.

Column: v1.xml-Table_4-Reference_gene_name
Genes (5): AHRR, CNTNAP2, CYP1A1, GATA3, IL4R
